Paper: PMC11364821 (part 2 of 2)
Gene lists read by software from the paper's tables and supplementary files (Rummagene). Names were converted to human gene symbols, whatever the organism studied; row order is not kept.

Column: 41598_2024_70422_MOESM2_ESM.xlsx-Sheet1-Unnamed_13
Genes (201): ACTB, ADGRE5, AKNA, ALOX5AP, ANXA5, ANXA6, AP3S1, APMAP, APOBEC3C, APOBEC3G, ARPC2, ARPC3, ARPC5, ATG2A, ATP5F1E, ATP5MJ, B2M, BLOC1S1, BUB3, C12orf75, CALM3, CAP1, CAPZB, CARHSP1, CBLB, CCDC12, CCL3, CCL3L3, CCL4, CCL5, CD27, CD3D, CD3E, CD44, CD52, CD74, CD8A, CD8B, CD99, CFL1, CHST12, CLEC2B, CLIC1, CLTB, CMC1, CNN2, COPE, CORO1A, COTL1, COX6B1, COX6C, COX7A2, COX8A, CST7, CTSC, CTSW, CXCR4, CYBA, DBI, DRAP1, DUSP2, DUSP4, DYNLRB1, EMP3, EVL, FABP5, FKBP1A, FYN, GABARAPL2, GAPDH, GIMAP4, GIMAP7, GNG2, GPR171, GSTP1, GUK1, GYG1, GZMA, GZMB, GZMH, GZMK, GZMM, HCST, HLA-A, HLA-B, HLA-C, HLA-DMA, HLA-DPA1, HLA-DPB1, HLA-DQA1, HLA-DQB1, HLA-DRA, HLA-DRB1, HLA-DRB5, HLA-E, HLA-F, HMGB2, HNRNPDL, IDH2, IFI16, IFI27L2, IFI6, IFITM1, IFITM2, IFNG, IL2RG, ISG15, ISG20, ITGAE, ITGB2, ITM2A, ITM2C, JMJD6, JPT1, LAG3, LCP1, LDHA, LGALS1, LIMD2, LITAF, LSP1, LY6E, LYAR, LYST, MT2A, MYL12B, MYL6, NAA50, NDUFA3, NDUFB10, NEDD8, NIBAN1, NKG7, NOP58, OAZ1, PAXX, PDE3B, PFN1, PGK1, PIK3R1, PLAAT3, PLAAT4, PLP2, PMAIP1, PMF1, POMP, PPP1CA, PPP1R18, PRDX6, PRF1, PSMA1, PSMA4, PSMA5, PSMA7, PSMB1, PSMB3, PSMB8, PSMB9, PSME1, PSME2, PTMS, PTP4A2, PTPRC, RAB27A, RAB5IF, RABAC1, RAC2, RBX1, REEP5, RHOA, RNF19A, RNF213, RUNX3, SEPTIN7, SERPINB9, SH2D1A, SH2D2A, SH3BGRL3, SLA, SLA2, SLC7A5, SRP14, SRSF7, SUB1, SURF4, SYTL3, TAP1, TERF2IP, TIGIT, TMEM50A, TMSB10, TMSB4X, TRAPPC1, TRAT1, TRIR, TUBA4A, UBE2L6, UBL5, VAMP8, WIPF1, ZEB2

Column: 41598_2024_70422_MOESM2_ESM.xlsx-Sheet1-Unnamed_14
Genes (100): ALG13, ALKBH7, ANKRD12, ANP32B, AREG, ARID5A, ARRDC2, BAZ1A, BCL11B, BTF3, C1QBP, CCDC57, CCR7, CD48, CD55, CHMP1B, COX4I1, DCXR, DDX21, EEF1A1, EEF1B2, EEF1D, EEF2, EIF2A, EIF2S3, EIF3E, EIF3F, EIF3H, EIF3L, EIF4B, FAM177A1, FAU, FBL, FCMR, FOS, FOXP1, FXYD5, HAX1, HNRNPA1, ICAM2, IKZF1, IMPDH2, JUNB, KLF2, KLF3, LDHB, LITAF, MARCKSL1, MCUB, NACA, NANS, NAP1L1, NBEAL1, NDFIP1, NFATC1, NOP53, NOSIP, NPM1, NSA2, NUCB2, PABPC1, PDCD4, PFDN5, PGAP1, PHLDB3, PIK3IP1, PLAC8, PNRC1, PPP1CB, RACK1, RNASET2, RNF125, RNF138, RSL1D1, SARAF, SATB1, SC5D, SELL, SESN3, SF1, SLC25A6, SLC2A3, SMCHD1, SMDT1, SOCS3, ST13, TCF7, TLE5, TMEM123, TMEM243, TOMM7, TPT1, TSHZ2, TTC3, UBA52, UQCRB, UXT, WDR74, YPEL5, ZNF90

Column: 41598_2024_70422_MOESM2_ESM.xlsx-Sheet1-Unnamed_15
Genes (83): ADGRE5, AKNA, APMAP, APOBEC3G, ARL4C, BHLHE40, BIN2, C12orf75, CCL3, CCL4, CCL4L2, CCL5, CD247, CD99, CDC42SE1, CHST12, CLIC3, CMC1, CST7, CTSW, CYBA, DNAJB6, DSTN, DUSP2, EMP3, FCGR3A, FGFBP2, FLNA, FOSL2, GABARAPL1, GADD45B, GNG2, GNLY, GSTP1, GZMB, GZMH, GZMM, HCST, HLA-B, HLA-C, HLA-DPB1, HLA-E, HLA-F, HOPX, IER2, IFITM1, IFITM2, IRF1, ITGB1, ITGB2, JMJD6, KLF2, KLRD1, KLRF1, LDHA, LGALS1, LITAF, LYAR, MYO1F, NKG7, NR4A2, PDIA3, PIK3R1, PIP4K2A, PLAC8, PPP2R5C, PRF1, PTPN7, RUNX3, S100A10, S100A6, SKIL, SPN, SPON2, SRSF2, STAT4, SUN2, TGFB1, TMSB10, TUBA4A, TYROBP, UPP1, ZEB2

Column: 41598_2024_70422_MOESM2_ESM.xlsx-Sheet1-Unnamed_16
Genes (210): ACTB, ACTG1, AHI1, AKIRIN2, ALDOA, ALOX5AP, ANAPC16, ANXA7, AP2M1, ARID4B, ARID5B, ARPC1B, ARPC3, ARPC4, ATP5F1A, ATP5MC1, ATP5MC2, ATP5MC3, ATP5MF, BATF, BBLN, BHLHE40, BIRC3, BRK1, BST2, BTG3, CALM3, CAPZA2, CCNDBP1, CCT8, CD2, CD82, CFL1, CFLAR, CHMP5, CHN1, CIRBP, CLNS1A, CLTA, CNIH1, CNOT6L, COPE, CORO1B, COTL1, COX5A, COX5B, COX6A1, COX6B1, COX7A2, COX8A, CTLA4, CTSB, CXCL13, DDT, DGUOK, DNAJC15, DNPH1, DUSP4, DYNLRB1, EDF1, EID1, ELOB, EPC1, EPSTI1, FAAP20, FABP5, FAM107B, FKBP1A, FKBP5, FYB1, GADD45G, GAPDH, GMFG, GNA15, GOLGA7, GPX1, GPX4, GRAMD1A, GRB2, H2AZ1, HIF1A, HLA-DRA, HMGB1, HMGB2, HMGN1, HNRNPA2B1, HNRNPC, HNRNPK, HSBP1, HSPB1, ICA1, ICOS, IFI16, IQGAP1, ISCU, ITM2A, JUNB, KIAA0319L, LAMTOR5, LAPTM5, LIMS1, LTAP1, LYST, MACROH2A1, MAF, MAGEH1, MAP3K8, MEAF6, METTL8, MIEN1, MOB4, MRFAP1, MSI2, MT2A, MTHFD2, MYCBP2, MYL6, NAB1, NAP1L4, NDUFB3, NDUFB9, NDUFC2, NDUFV2, NMB, NR3C1, NUDT21, OAZ1, PARK7, PDCD1, PDE3B, PDIA6, PFN1, PGAM1, PGM2L1, PHLDA1, PHPT1, PKM, PLIN2, PNISR, PPA1, PPIA, PPM1G, PPP1CC, PRDX5, PRELID1, PSMB3, PSMB6, PSMB8, PSMD8, PSME2, PTPN2, RAB27A, RAC1, RAN, RANBP1, RBMS1, RBPJ, RBX1, RGS1, RGS10, RHOA, RNF19A, ROMO1, SAMSN1, SEC11A, SEC11C, SEPTIN2, SERF2, SH2D1A, SIAH2, SKP1, SMAP2, SNRNP70, SNX9, SOD1, SPOCK2, SRGN, SRP14, STAT3, STING1, STMP1, SUMO1, SUMO2, TANK, TGIF1, TIGIT, TMEM123, TMEM14C, TMEM167A, TMEM258, TMEM50A, TMSB10, TNFRSF18, TNFRSF25, TNFRSF4, TNIP2, TPI1, TRAT1, TSHZ2, TSPO, TYMP, UBE2B, UBE2E3, UCP2, UQCR11, VDAC1, VOPP1, WIPF1, YWHAQ, ZEB2

Column: 41598_2024_70422_MOESM2_ESM.xlsx-Sheet1-Unnamed_17
Genes (105): ABRACL, ACTB, ADAM19, ANKRD28, AQP3, ARID4B, ARPC1B, ATP6AP2, BCL2A1, BHLHE40, BIRC3, CAPG, CCDC107, CCL20, CCNH, CCR6, CD2, CD3D, CD52, CD6, CD69, CD82, CD83, CDKN1A, CFLAR, CKLF, CMPK1, CMTM6, CTSB, CTSH, CXCR6, CYCS, CYTIP, DDX21, DYNLT3, EFHD2, FKBP11, FNBP1, FURIN, GAPDH, GNA15, GNG2, GPR183, GPR65, GPX1, ICOS, ID2, IL17A, IL2RG, IL4I1, IL7R, JAML, JUN, KDM6B, KLF6, KLRB1, LAPTM5, LGALS3, LTB, MCL1, MGAT4A, NAMPT, NCOR2, NDUFB1, NDUFV2, NFKB1, NFKB2, NFKBIA, NFKBIZ, NINJ1, OSTF1, PDE4D, PERP, PHLDA1, PIM1, PIM3, PKM, PPP1R15A, PTGER4, RAP1B, RBMS1, RBPJ, RELB, RHOG, RORA, S100A4, S100A6, SELENOT, SPOCK2, TANK, TFF3, TMEM167A, TNFAIP3, TNFAIP8, TNFRSF18, TNFRSF25, TNFRSF4, TNIP1, TPM4, TRAF1, VIM, VMP1, YWHAH, YWHAQ, ZFP36L1

Column: 41598_2024_70422_MOESM2_ESM.xlsx-Sheet1-Unnamed_18
Genes (206): ABHD3, ACP5, ACTG1, AHSA1, AIP, APOBEC3C, APOBEC3G, ARID5B, ARL6IP5, ARPC3, ARPC5L, ARRDC3, ATF3, ATP5IF1, ATP6V1E1, AZIN1, BAG3, BATF, BTG2, BTG3, BTN3A2, C12orf57, CACYBP, CARD16, CASP1, CCDC107, CCL20, CCT3, CCT4, CCT6A, CD27, CD82, CD83, CDC42EP3, CHMP5, CHORDC1, CITED2, CKLF, CLIC1, CLK1, CLTA, CMTM3, COPZ1, CORO1A, CORO1B, CSK, CTSB, CTSC, CXCR3, CXCR6, DDIT4, DEDD2, DNAJA1, DNAJA4, DNAJB1, DNAJB4, DNAJC7, DNPH1, DNTTIP2, DOK2, DUSP1, DYNLL1, ECH1, EIF4A2, ENO1, ENTPD1, FKBP4, FTL, GADD45A, GADD45B, GADD45G, GALM, GBP2, GBP5, GCHFR, GIMAP4, GIMAP7, GLRX, GNG5, GPX1, GSTO1, H2AX, HERPUD1, HLA-DQB1, HLA-DRB1, HNRNPH3, HSP90AA1, HSP90AB1, HSPA1A, HSPA1B, HSPA8, HSPB1, HSPD1, HSPE1, HSPH1, ID2, ID3, IER2, IER3, IER5, IL10RA, IL2RA, IL32, IRF1, JUN, LAPTM5, LCK, LDHB, LGALS3, LSM2, LTB, MAF, MPHOSPH8, MRPL18, MYL12A, NABP1, NDUFB5, NEU1, NFKBIE, NME3, NOP10, NR4A1, NSA2, NUDC, OCIAD2, OPTN, PARP1, PHLDA1, PIK3IP1, PIM1, PIM2, PKM, PLIN2, PLP2, PMAIP1, PMVK, PPP1R10, PPP1R12A, PPP1R15A, PPP1R18, PPP1R2, PRDX1, PSMB8, PSMB9, PTPN7, PTTG1, PYCARD, RAC1, RAC2, RBPJ, RGS10, RGS16, RGS2, RHOA, RHOB, RHOC, RNF187, S100A4, SAT1, SEC11A, SELENOH, SERPINH1, SERTAD1, SFT2D1, SIRPG, SIT1, SLA, SMC4, SOCS1, SOD1, SRSF3, SRSF7, ST13, STING1, STIP1, TACC1, TAF1D, TAF7, TAGAP, TBC1D10C, TBCB, TCP1, TECR, TIGIT, TNF, TNFAIP8, TNFRSF25, TNFRSF9, TNFSF14, TPI1, TRA2B, TRAF3IP3, TRMT112, TUBA1C, TUBB, TXNIP, UBB, UBC, UBE2L6, UCP2, UGP2, UPP1, VAMP5, WDR1, ZBTB35, ZFAND2A

Column: 41598_2024_70422_MOESM2_ESM.xlsx-Sheet1-Unnamed_19
Genes (10): ANXA1, DNAJA1, DNAJB1, FOS, FOSB, GADD45B, JCHAIN, JUN, KLF6, PPP1R15A

Column: 41598_2024_70422_MOESM2_ESM.xlsx-Sheet1-Unnamed_20
Genes (189): ACTG1, ACTN4, ADGRE5, ADGRG3, AHI1, AKNA, ALOX5AP, APMAP, AREG, ARF6, ARHGAP9, ATF4, ATP1B3, ATP5MC1, ATP5MF, B3GNT7, BBLN, BHLHE40, BIN2, C1orf56, CAPG, CCDC69, CCL5, CCND2, CD164, CD247, CD63, CD7, CD83, CD96, CDC42SE1, CEBPB, CEMIP2, CHD4, CIRBP, CLIC3, CMC1, CNOT2, COMMD7, CTNNB1, CTSD, CTSW, ECH1, ELL2, ENTPD1, EVL, FAM177A1, FBL, FBXO34, FCER1G, FIBP, FMNL1, FOSB, FOSL2, GPR65, GPX4, GSTP1, GYPC, H2AX, H3-3A, HAVCR2, HCST, HECTD1, HMGN1, HMGN3, HOPX, ID2, IER2, IFITM2, IFITM3, IFNGR1, IFRD1, IL2RB, IL4R, INPP5D, IRF2BP2, IRF7, IRS2, ITGB1, ITM2C, JAK1, JUND, KLRB1, KLRC1, KLRC2, KLRD1, KRT81, KRT86, LAT2, LAYN, LDLRAD4, LITAF, LPIN1, LSP1, MACROH2A1, MAFF, MAP2K3, MAP3K8, MATK, MCRIP1, METRNL, MOB4, MPG, MSN, NARF, NCR3, NDUFS8, NFKB1, NFKBIA, NHP2, NINJ1, NR4A2, NR4A3, NSMCE1, NT5C, PABPC1, PABPC4, PDE4A, PFKFB3, PHYKPL, PIK3R1, PIM1, PIM3, PIP4K2A, PLAC8, PLEKHA2, PNN, POLR2A, POLR2L, PPM1B, PRDX5, PRDX6, PRELID1, PRKAR1A, PRKX, PRMT2, PRMT9, PSMD13, PTMA, PTP4A1, RANBP2, RBBP6, RBM39, REL, RHOC, RHOF, RNASEH2C, SEC11A, SEC14L1, SELENOH, SELENOS, SERF2, SET, SKIL, SLA2, SLC16A3, SLC25A39, SLC7A5, SMS, SPRY1, SRGN, SRSF2, SRSF5, STAT3, SYTL3, TCF7, TGFB1, TIMM13, TLN1, TMIGD2, TNFRSF18, TPI1, TRABD, TRAPPC1, TXNIP, TYROBP, UBE2I, UBE2J1, UQCRQ, VPS37B, XCL1, XCL2, YBX1, YWHAE, ZBTB1, ZBTB16, ZFP36, ZFP36L1, ZNF331

Column: 41598_2024_70422_MOESM2_ESM.xlsx-Sheet1-Unnamed_21
Genes (687): ABRACL, ACOT7, ACP1, ACTB, ACTG1, ACTN4, ACTR2, ACTR3, ADRM1, AHI1, AIP, ALDOA, ALOX5AP, ANAPC11, ANAPC5, ANP32A, ANP32B, ANP32E, ANXA2, ANXA5, ANXA6, AP2M1, AP2S1, AP3S1, APOBEC3C, APOBEC3G, ARHGDIA, ARL6IP1, ARL6IP4, ARL6IP6, ARPC1B, ARPC2, ARPC3, ARPC4, ARPC5, ARPC5L, ARPP19, ARRB2, ASF1B, ASPM, ATP5F1A, ATP5F1B, ATP5F1C, ATP5F1D, ATP5IF1, ATP5MC1, ATP5MC2, ATP5MC3, ATP5MF, ATP5MG, ATP5MJ, ATP5PB, ATP5PD, ATP5PF, ATP5PO, ATP6V0B, ATP6V0E2, AURKAIP1, AURKB, BANF1, BATF, BAX, BCL7B, BIRC5, BLOC1S1, BRK1, BSG, BST2, BTG3, BUB3, BUD31, C12orf75, C1D, CALM1, CALM2, CALM3, CAMTA1, CANX, CAP1, CAPZA1, CAPZB, CARHSP1, CBX3, CCDC167, CCL3, CCL3L3, CCL4, CCNB2, CCT5, CCT8, CD3D, CD58, CD63, CD70, CD74, CD82, CD8A, CD8B, CD99, CDC42, CDCA5, CDK1, CDK2AP2, CDKN2A, CDKN3, CDT1, CENPA, CENPF, CENPH, CENPK, CENPM, CENPN, CENPW, CEP57, CFL1, CHCHD2, CHST12, CHTOP, CIAO2A, CIAO2B, CISD2, CKLF, CKS1B, CKS2, CLEC2B, CLIC1, CLSPN, CLTA, CMC2, CNN2, CNPY3, COPE, COPS6, COPZ1, CORO1A, COTL1, COX17, COX5A, COX6A1, COX6B1, COX6C, COX7A2, COX7B, COX8A, COXFA4, CSNK2B, CTNNB1, CTSC, CTSD, CTSW, CXCL13, CXCR6, CYB5B, CYC1, DAZAP1, DBI, DBNL, DCTN3, DCXR, DDT, DDX39A, DDX46, DEF6, DEK, DGCR6L, DGUOK, DHFR, DNAJB11, DNAJC1, DNAJC15, DNAJC8, DNAJC9, DNMT1, DNPH1, DPY30, DTYMK, DUSP4, DUT, DYNLL1, DYNLRB1, EBP, ECHS1, EFHD2, EID1, EIF2S2, EIF5A, ELAVL1, ELOB, ELOC, EMB, EMC4, ENO1, ENSA, ENTPD1, ENY2, ERH, ETFB, EWSR1, EXOSC8, EZH2, FABP5, FAM3C, FDFT1, FDPS, FDX1, FEN1, FIBP, FKBP1A, FKBP3, GALM, GAPDH, GDI2, GET3, GGH, GHITM, GMFG, GMNN, GNB1, GNB2, GNG2, GNG5, GNLY, GSTO1, GSTP1, GTF3C6, GZMA, GZMB, GZMH, H1-10, H2AX, H2AZ1, H2AZ2, H3-3A, H3-3B, H4C3, HAT1, HAVCR2, HDAC1, HIF1A, HIKESHI, HINT1, HINT2, HLA-DMA, HLA-DPA1, HLA-DPB1, HLA-DQA1, HLA-DQA2, HLA-DQB1, HLA-DRA, HLA-DRB1, HLA-DRB5, HMGA1, HMGB1, HMGB2, HMGB3, HMGN1, HMGN2, HMGN3, HNRNPA2B1, HNRNPA3, HNRNPAB, HNRNPC, HNRNPD, HNRNPDL, HNRNPF, HNRNPH1, HNRNPH3, HNRNPK, HNRNPLL, HNRNPM, HNRNPR, HP1BP3, HPRT1, HSBP1, HSD17B10, HSP90B1, IAH1, IDH2, IDH3B, IDH3G, IER3IP1, IFI16, IFI27L1, IFI27L2, IFI6, IFNG, IFT25, ILF2, ILF3, ITGAE, ITGB1BP1, ITM2A, JPT1, JTB, KDELR2, KHDRBS1, KIF20B, KIF22, KIF5B, KPNA2, KPNB1, KRT10, LAG3, LAGE3, LAMTOR2, LBR, LCP1, LDHA, LDHB, LDLRAD4, LGALS1, LMAN2, LMNB1, LSM14A, LSM2, LSM3, LSM4, LSM5, LSM7, LSP1, LUC7L2, LY6E, LYST, MACROH2A1, MAD2L1, MAD2L2, MAGOH, MANF, MAPRE1, MAZ, MCM3, MCM7, MCRIP1, MDH1, MEA1, MEAF6, MED30, MIEN1, MIS18BP1, MKI67, MMADHC, MOB1A, MPC1, MPC2, MRPL11, MRPL12, MRPL13, MRPL22, MRPL23, MRPL41, MRPL42, MRPL51, MRPL52, MRPL54, MRPL57, MRPS12, MRPS15, MRPS6, MT2A, MTF2, MTHFD2, MYL12A, MYL12B, MYL6, MZT1, MZT2A, MZT2B, NAA38, NAB1, NAP1L1, NAP1L4, NASP, NDFIP2, NDUFA11, NDUFA12, NDUFA2, NDUFA6, NDUFAB1, NDUFB10, NDUFB11, NDUFB2, NDUFB3, NDUFB7, NDUFB9, NDUFC2, NDUFS6, NDUFS7, NDUFS8, NDUFV1, NDUFV2, NEDD8, NELFE, NENF, NHP2, NKG7, NME1, NONO, NUCB1, NUCB2, NUCKS1, NUDC, NUDT1, NUDT21, NUDT5, NUSAP1, NUTF2, OAZ1, OLA1, OPTN, P4HB, PA2G4, PAG1, PARK7, PARP1, PAXX, PCBP1, PCBP2, PCLAF, PCMT1, PCNA, PCNP, PDAP1, PDCD1, PDCD5, PDIA6, PFDN2, PFN1, PGAM1, PHB1, PHF19, PHIP, PHLDA1, PHPT1, PIH1D1, PIN1, PKM, PLAAT3, PLEKHJ1, PLP2, PMAIP1, PMF1, PMVK, PNN, POLE4, POLR2E, POLR2F, POLR2G, POLR2I, POLR2J, POLR2K, POMP, PPA1, PPDPF, PPIA, PPIG, PPM1G, PPP1CA, PPP1CC, PPP1R12A, PPP1R18, PPP1R7, PPP2R1A, PPP4C, PRDX2, PRDX3, PRDX5, PRDX6, PRELID1, PRF1, PSIP1, PSMA1, PSMA2, PSMA3, PSMA4, PSMA5, PSMA7, PSMB1, PSMB2, PSMB3, PSMB6, PSMB7, PSMB8, PSMB9, PSMC3, PSMC5, PSMD13, PSMD14, PSMD2, PSMD4, PSMD7, PSMD8, PSME2, PSMG2, PTBP1, PTGES3, PTMA, PTMS, PTP4A2, PTPN7, PTTG1, PUF60, PYCARD, RAB11A, RAB27A, RAB5IF, RAB8A, RAC1, RAC2, RAD21, RAD23A, RALY, RAN, RANBP1, RBBP4, RBBP7, RBM17, RBM3, RBM8A, RBMX, RBPJ, RBX1, RCN2, RER1, RGS1, RHEB, RHOA, RNASEH2A, RNASEH2B, RNASEH2C, RNF167, RNF187, RNF5, RNPS1, RPA3, RRM2, RTN3, RTRAF, SAE1, SAMSN1, SDF2L1, SDHC, SEC11A, SEPTIN1, SEPTIN2, SEPTIN7, SERBP1, SERF2, SET, SF3B2, SF3B5, SH2D1A, SH3BGRL3, SH3KBP1, SHKBP1, SIRPG, SIT1, SIVA1, SKA2, SLBP, SLC25A39, SLC25A5, SLC38A2, SLTM, SMC1A, SMC2, SMC3, SMC4, SMS, SNF8, SNRPA1, SNRPB, SNRPC, SNRPD1, SNRPD3, SNRPE, SNRPF, SNRPG, SNX17, SPCS2, SPCS3, SQOR, SRA1, SRI, SRP14, SRP9, SRSF10, SRSF11, SRSF3, SRSF4, SRSF9, SSNA1, SSRP1, STMN1, STMP1, STOML2, SUB1, SUMO1, SUMO2, SUMO3, SUN2, TALDO1, TAP1, TCEA1, TERF2IP, TEX30, TFDP1, THOC2, THRAP3, TIAL1, TIMM17A, TK1, TLN1, TM2D3, TMBIM6, TMEM106C, TMEM109, TMEM126A, TMEM14A, TMEM14B, TMEM14C, TMEM160, TMEM167A, TMEM230, TMEM258, TMEM50A, TMPO, TMSB10, TMSB4X, TMUB1, TMX1, TOP2A, TPI1, TPM3, TPM4, TPR, TPX2, TRAPPC1, TRIR, TRMT112, TSPO, TUBA1B, TUBA1C, TUBB, TUBB4B, TUFM, TWF2, TXN, TXN2, TXNDC17, TYMS, UBALD2, UBB, UBE2A, UBE2C, UBE2D2, UBE2E3, UBE2I, UBE2L6, UBE2N, UBE2S, UBE2T, UBXN4, UFD1, UQCR10, UQCRC1, UQCRH, UQCRQ, USP1, VBP1, VDAC1, VDAC3, VIM, VKORC1, VOPP1, VPS29, WDR1, WDR33, XRCC5, XRCC6, YBX1, YEATS4, YWHAE, YWHAH, YWHAQ, ZCRB1, ZDHHC12, ZWINT

Column: 41598_2024_70422_MOESM2_ESM.xlsx-Sheet1-Unnamed_22
Genes (169): ADAR, APOL6, ARID5B, B2M, BATF, BAZ1A, BIRC3, BST2, CAPN2, CARD16, CASP1, CASP4, CAST, CCR7, CD164, CD2, CD4, CD47, CD53, CD74, CFLAR, CHMP2A, CHMP5, CHST12, CHURC1, CMPK2, COPZ1, COX5A, CTLA4, CTSS, CXCL8, CYTIP, DERL1, DNPH1, DRAP1, DYNLRB1, DYNLT1, EAPP, EIF2AK2, EPSTI1, FAS, GALM, GBP1, GBP2, GBP4, GBP5, GIMAP7, GLRX, GNA15, GNG5, GSDMD, GSTK1, HERC5, HLA-A, HLA-B, HLA-C, HLA-E, HLA-F, ICOS, IDH2, IFI16, IFI27, IFI35, IFI44, IFI44L, IFI6, IFIT1, IFIT3, IFITM1, IFITM2, IFITM3, IL2RA, IL2RG, IRF7, IRF9, ISG15, ISG20, KPNB1, LAP3, LDHB, LGALS9, LTB, LY6E, MAF, MRFAP1, MT1X, MT2A, MTHFD2, MVP, MX1, MX2, MYCBP2, MYL12A, MYL12B, NAMPT, NAPA, NIBAN1, NSD3, NT5C3A, OAS1, OAS3, OASL, PARP14, PARP9, PHF11, PIM2, PLSCR1, PMAIP1, PPM1K, PPP1CC, PSMA3, PSMA4, PSMA5, PSMB10, PSMB8, PSMB9, PSME1, PSME2, PSMG2, RBCK1, RBX1, RGS1, RHBDD2, RHOG, RHOH, RNASET2, RNF213, RSAD2, S100A10, S100A11, S100A4, SAMD9, SAMD9L, SAT1, SELL, SHFL, SLFN5, SLIRP, SP100, SPATS2L, SPOCK2, SQOR, STAT1, STAU1, STING1, SUB1, SUMO2, SYNE2, TANK, TAP1, TMEM123, TMEM50A, TMSB10, TNFAIP8, TNFRSF18, TNFRSF4, TNFSF10, TRADD, TRIM22, TTC39C, TYMP, UBE2D3, UBE2L6, UBE2N, UQCR10, USP18, VAMP5, XAF1, YWHAB

Column: 41598_2024_70422_MOESM2_ESM.xlsx-Sheet1-Unnamed_23
Genes (225): ADD3, AHSA1, ALG13, ALKBH7, ANKRD37, ANP32B, APEX1, AREG, ARHGAP45, ARID5A, ARRDC3, ATF4, ATM, AZIN1, BAG3, BCAS2, BEX2, BIN2, BNIP3, BTG2, CACYBP, CCDC59, CCND3, CCNH, CCR7, CCT2, CCT3, CCT4, CD40LG, CD48, CD55, CD69, CDC42EP3, CDC42SE1, CHCHD7, CHMP1B, CHORDC1, CLK1, COX7C, CSRNP1, CYCS, CYTIP, DDIT3, DDIT4, DDX21, DDX5, DEDD2, DNAJA1, DNAJA4, DNAJB1, DNAJB4, DNAJB6, DNAJB9, DNTTIP2, DOK2, DUSP1, EEF1A1, EEF1B2, EGR1, EIF2S3, EIF3E, EIF3H, EIF4A2, EIF4A3, EIF4B, EIF5, ELF1, FAM53C, FAU, FCMR, FKBP4, FKBP5, FOS, FOSB, FOXP1, FTL, GIMAP4, GLRX, GNL3, GPR183, GRPEL1, GTF2B, H3-3B, HAX1, HBP1, HNRNPA1L2, HNRNPU, HSP90AA1, HSP90AB1, HSPA1A, HSPA1B, HSPA5, HSPA6, HSPA8, HSPB1, HSPD1, HSPE1, HSPH1, ICAM2, ID3, IDI1, IFRD1, IL6ST, IL7R, IMPDH2, IRF1, ISG20L2, ITK, JCHAIN, JUN, JUNB, KLF2, KLF3, LDHB, LEF1, LSM2, LYPD3, MAFF, MAL, MAP1LC3B, MARCKSL1, MAT2A, MCUB, MOB4, MORF4L2, MRPL1, MRPL18, MT1X, MTHFD2, MYADM, MYLIP, NABP1, NACA, NAF1, NANS, NBEAL1, NDFIP1, NEU1, NFATC1, NOP53, NOSIP, NPM1, NR4A1, NR4A2, NUCB2, NUDC, NUDT4, OSER1, P2RY10, PHLDB3, PIM2, PLAC8, PLK3, POLR1F, POLR1H, PPP1R15A, PRKCA, PTGES3, PTP4A1, RABGGTB, RASGRP2, RBIS, RGCC, RGS10, RHOB, RNASET2, RNF138, RNF139, RSL1D1, SBDS, SC5D, SDCBP, SELL, SEMA4D, SERINC5, SERP1, SH3YL1, SLC20A1, SLC2A3, SLC5A3, SMDT1, SNAPC1, SOCS3, SOD1, SOD2, SPTY2D1, ST13, ST3GAL1, STAT3, STIP1, STK17A, STMN1, STX5, SYAP1, TAF1D, TAGAP, TCF7, TCP1, TIPARP, TMEM123, TMEM243, TMEM70, TNFAIP8, TOB1, TOB2, TOMM7, TPT1, TRA2B, TRABD2A, TRMT10C, TSHZ2, TSPYL1, TSPYL2, TXNIP, UBA52, UBB, UXT, VPS37B, VSIR, WDR74, XBP1, ZC3HAV1, ZFAND2A, ZNF331, ZNF90

Column: 41598_2024_70422_MOESM2_ESM.xlsx-Sheet1-Unnamed_24
Genes (52): ADGRE5, AQP3, CD8A, CEBPD, CTSW, CXCR4, CXCR6, EEF1A1, FKBP11, FOS, G3BP2, GPR65, GYG1, HLA-A, HLA-C, HOPX, ID2, IFNGR1, IL2RG, IL4I1, IL7R, ITM2B, JAML, KLRB1, KLRG1, LST1, LTB, LUZP1, LYAR, MCL1, MYADM, NCR3, NFKB2, NINJ1, ODF2L, PERP, PRF1, RBMS1, RBPJ, REL, RGS2, RORA, S100A4, SATB1, SERTAD1, SPOCK2, SRSF2, TMIGD2, TNFAIP3, TNFRSF25, ZC3H12A, ZFP36

Column: 41598_2024_70422_MOESM2_ESM.xlsx-Sheet1-Unnamed_25
Genes (25): ADA2, ANKRD28, ARMCX3, CD79A, CFD, DERL3, DUSP5, EHMT1, ESCO1, FKBP11, FKBP2, GMPPB, JCHAIN, MAN1A2, MDM2, MZB1, POGZ, PRDX4, RRBP1, RUBCN, SLC38A10, SPAG4, SSR4, TNFRSF17, TRIB1
